Paper: PMC9283473
Source: Rummagene, which extracts columns of genes from supplementary tables. Genes are given as human symbols even where the study used another organism, and not in the table's order.

Column: 41598_2022_Article_16398.nxml--Genes
Caption: obtained from the candidate datasets.The top up-regulated miRs included miR-21, miR-10b, miR-155, miR-20a, miR-20b, miR-1**4**  The list of selected genes involved in breast cancer patientsNOTCH1TGFβR2MYCPIK3CDAKT3ERBB2IGF1SOCS5PTENFOXO3
Genes (9): AKT3 ERBB2 FOXO3 IGF1 MYC NOTCH1 PIK3CD PTEN SOCS5
